Paper: PMC12819383
Source: Rummagene, which extracts columns of genes from supplementary tables. Genes are given as human symbols even where the study used another organism, and not in the table's order.

Column: 41467_2025_67475_MOESM4_ESM.xlsx-Fig_6a_-_TRM1_Low_vs_Hi-ligand
Genes (31): ANGPTL4, BMP7, BTLA, C3, CCL27, CCL3, CCL4, CCL5, CD40LG, CSF1, CXCL12, FASLG, GRN, IGF2, IL13, IL15, IL2, IL34, IL7, LTA, MIF, NAMPT, NPPC, POSTN, PRSS3, SEMA3C, SEMA3F, TGFB1, TGFB2, TNFSF14, VEGFA

Column: 41467_2025_67475_MOESM4_ESM.xlsx-Fig_6a_-_TRM1_Low_vs_Hi-pathway_name
Genes (14): BTLA, CD40, CRYGC, FASLG, GRN, IGF1, IL2, IL4, LTA, MIF, NAMPT, NPR2, TNFSF14, VEGFA

Column: 41467_2025_67475_MOESM4_ESM.xlsx-Fig_6b_-_TRM17_Low_vs_High-ligand
Genes (33): ANGPTL4, BMP7, BTLA, C3, CCL27, CCL3, CCL4, CCL5, CD40LG, CNTF, CSF2, CXCL12, FASLG, IL13, IL15, IL2, IL3, IL6, IL7, LTA, MIF, NAMPT, NPPC, OSM, POSTN, PRSS3, SEMA3C, SEMA3F, TGFB1, TGFB2, TNFSF14, TNFSF15, VEGFA

Column: 41467_2025_67475_MOESM4_ESM.xlsx-Fig_6b_-_TRM17_Low_vs_High-pathway_name
Genes (16): BTLA, CD40, CRYGC, FASLG, IL2, IL4, IL6, LIFR, LTA, MIF, NAMPT, NPR2, OSM, TNFSF14, TNFSF15, VEGFA

Column: 41467_2025_67475_MOESM4_ESM.xlsx-Fig_6c_-_TRM1_Base_vs_High-ligand
Genes (32): ANGPTL4, BMP2, BMP4, BMP7, BTLA, C3, CCL27, CCL3, CCL4, CCL5, CD40LG, CSF3, CXCL12, FASLG, FLT3LG, GRN, IL13, IL15, IL2, IL4, IL7, INHBA, LTA, MIF, NAMPT, NPPC, PRSS3, SEMA3C, SEMA3F, TGFB1, TGFB2, TNFSF14

Column: 41467_2025_67475_MOESM4_ESM.xlsx-Fig_6c_-_TRM1_Base_vs_High-pathway_name
Genes (14): BTLA, CD40, CRYGC, CSF3, FASLG, FLT3, GRN, IL2, IL4, LTA, MIF, NAMPT, NPR2, TNFSF14

Column: 41467_2025_67475_MOESM4_ESM.xlsx-Fig_6d_-_TRM17_Base_vs_High-ligand
Genes (36): ANGPTL4, BMP2, BMP4, BMP7, BTLA, C3, CCL27, CCL3, CCL4, CCL5, CD40LG, CNTF, CSF2, CXCL12, FASLG, IL13, IL15, IL2, IL3, IL4, IL6, IL7, LIF, LTA, MIF, NAMPT, NPPC, OSM, PRSS3, SEMA3C, SEMA3F, TGFB1, TGFB2, TNFSF10, TNFSF14, TNFSF15

Column: 41467_2025_67475_MOESM4_ESM.xlsx-Fig_6d_-_TRM17_Base_vs_High-pathway_name
Genes (16): BTLA, CD40, CRYGC, FASLG, IL2, IL4, IL6, LIFR, LTA, MIF, NAMPT, NPR2, OSM, TNFSF10, TNFSF14, TNFSF15
